Source: Rummagene, which extracts columns of genes from supplementary tables. Genes are given as human symbols even where the study used another organism, and not in the table's order.

Genes (5): ADD3 DDX10 RAP1GDS1 SETBP1 VRK1
Column: 277_2025_Article_6702.nxml-Table_1-Fusion_partner

Paper: PMC12672683
